Paper: PMC3500261
Source: Rummagene, which extracts columns of genes from supplementary tables. Genes are given as human symbols even where the study used another organism, and not in the table's order.

Column: 1471-2164-13-505-S3.xlsx-mutations_found_in_130_set-Gene_name
Caption: leaving 750 somatic base substitutions in 686 genes for further scrutiny. A total of 66**3**  Additional file 3Table S3. Is a complete list of variants found in our whole exome capture of the 130 set  Click here for file
Genes (409): AAK1, ABCA12, ACAD10, ACSM3, ADAM29, ADAMTS19, ADAMTSL1, ADARB1, ADCY9, ADGRD1, ADGRV1, AGO2, AKR1B15, ALB, ALG10B, ALMS1, AMMECR1L, ANK2, ANKIB1, ANKK1, ANKMY1, ANKRD30A, ANO4, ARHGAP24, ARHGAP29, ARHGAP8, ARHGEF39, ARMC5, ASPM, ATG2B, BCL6B, BMPER, BPIFC, BSN, BTN3A3, C3, CACNA1G, CACNA1I, CACNA2D4, CARD16, CARMIL3, CATSPER1, CATSPERB, CCDC102B, CCDC141, CCDC144A, CCDC170, CCDC87, CDC5L, CDH6, CEACAM18, CFAP206, CFL1, CHL1, CHRNA9, CIITA, CLRN2, CLSTN2, CNTN1, CNTN5, CNTNAP2, CNTRL, COL4A3, COLQ, COPZ1, COQ8B, CPED1, CPLANE1, CRACD, CSF1, CSF2RA, CSMD1, CSTF2, DAPK3, DDIT3, DLGAP4, DMRTA1, DNAH5, DNAH8, DNER, DOCK3, DRD5, DSC1, DYSF, E2F7, EBF2, EEF1B2, EFCAB5, EIF3M, ELAPOR2, ENTREP3, EPHB1, ERC2, ERGIC1, EVPL, F5, FAM184A, FAM9B, FAM9C, FAT3, FBN2, FBN3, FBXO3, FCGR3B, FHAD1, FLG, FLII, FNDC1, FOLH1, FOXN3, FREM1, FRMD3, FRMPD4, GABRA3, GABRG1, GALNT10, GALNT12, GALNT16, GALNTL5, GARNL3, GAS2L2, GBP4, GIMAP6, GJB2, GLCCI1, GMPR2, GNAS, GOLGA3, GOLGA5, GPR152, GRHL3, GRIN2B, GRIP1, GSDMA, GYPA, HCLS1, HEG1, HELZ, HELZ2, HKDC1, HLA-C, HLA-DQA2, HLA-DRA, HRNR, HS3ST1, HS6ST2, HSPA4, HTATSF1, HTT, IDH1, IGHMBP2, IGSF1, IKZF1, IL17RE, IL27, INSC, INSR, ITGAE, ITGB2, IVL, JADE3, KALRN, KAT2A, KCTD7, KIF20B, KIR3DL2, KLHL13, KRT1, LCAT, LILRA4, LILRB4, LOXL2, LRG1, LRRC18, LRRIQ3, LRRK2, MAGEC1, MAGEC3, MAGI1, MAP7D3, MECOM, MED12L, MED13L, MED14, MEP1B, MGAM, MKNK1, MROH2B, MRTFA, MTHFD1L, MTRF1, MUC16, MUC3A, MUC5AC, MXRA5, MYH4, MYH6, NAPEPLD, NCOA5, NDST3, NDST4, NDUFV1, NEFL, NEGR1, NEK10, NIN, NIPAL1, NLGN4X, NLRP14, NLRP4, NOTCH2, NPAS2, NPAS4, NUDT22, NUGGC, NYNRIN, ODAD1, OGFOD1, OR10H5, OR11H12, OR13C8, OR13F1, OR1F1, OR1S2, OR2B6, OR2G2, OR2J2, OR2T3, OR4A47, OR4D11, OR4K14, OR4K15, OR4X2, OR51M1, OR51Q1, OR5A2, OR5H15, OR5W2, OR6C6, OR6C75, OR6K3, OR8D2, OR8I2, OR9A4, OSBP2, OSM, OTC, OTUD4, OVGP1, PARN, PCDH11X, PCDHA5, PCDHA8, PCDHB8, PCLO, PCNX3, PDE11A, PDE6C, PDE9A, PEG3, PHF6, PHKA1, PHLDB2, PIWIL1, PKD1L1, PKHD1, PKHD1L1, PKP2, PLA2G4E, PLCB1, PLCB4, PLEC, PLEKHA4, POLE, PORCN, POTEF, PPP4R4, PRAM1, PRAMEF11, PRAMEF2, PRAMEF4, PRUNE2, PSD4, PSG3, PSG4, PTCHD1, PTEN, PTGFRN, PTPN22, RAB36, RASSF9, RBFOX1, RBM45, REG1A, RNF150, RNF26, RP1, RP1L1, RPL10L, RTL4, S1PR3, SCAND3, SCN10A, SCN8A, SCN9A, SDK1, SERPING1, SERPINH1, SEZ6L, SEZ6L2, SGCG, SH2B1, SH2D5, SIRPB1, SLC12A8, SLC25A12, SLC27A6, SLC35F3, SLC35G5, SLC39A10, SLC44A5, SLC5A1, SLC5A12, SLC5A6, SLC6A20, SLC6A3, SLC7A14, SLCO1C1, SLIT2, SLITRK1, SMR3A, SNAPC4, SNCAIP, SNED1, SORBS1, SP140, SRGAP1, SRRM4, STAB1, STAB2, STEAP4, SUCO, SUGP1, SUN5, SVIL, SYNE1, SYNPO2, SYT10, TAF1L, TAP2, TAS2R41, TBL1XR1, TBX18, TBXAS1, TCAF2, TECTA, TEX15, TLR2, TLR4, TMC5, TMEM143, TMEM200A, TMEM38A, TMEM92, TNS1, TNS4, TOX3, TRIM11, TRIM2, TRIM36, TRPM4, TRRAP, TSNAXIP1, TTC13, TTN, TULP2, TYRP1, TYW1, UGT2A2, UGT3A1, UNC13A, UNC5C, URB2, USP29, VPS35, VSTM4, VWC2L, WASHC1, WSB1, WSCD2, WWC2, XAB2, XDH, XIRP2, YJU2B, YLPM1, ZAN, ZC3H11D, ZDBF2, ZFHX2, ZFP57, ZIM3, ZNF222, ZNF263, ZNF274, ZNF275, ZNF536, ZNF790, ZSWIM2

Column: 1471-2164-13-505-S2.xlsx-List_of_mutations_from_98set-Gene_name
Caption: of 663 mutations were heterozygous alterations and 87 were loss of heterozygosity (Additional file **2**)  Additional file 2Table S2. Is a complete list of variants found in our whole exome capture of the 98 set  Click here for file
Genes (230): ACAD8, ADAM7, ADAMTS18, ADAMTS20, ADGRD1, AFF2, AMBN, ANKRD13D, ANKRD18B, ARAP2, ARID2, ATP1A3, ATP6V0D2, BCKDK, BCORL1, BEND2, BRAF, BRCA1, BRCC3, BST1, C1QL2, C5AR1, C8A, CACNG3, CBLL2, CCBE1, CD82, CDK10, CFAP54, CFHR4, CHP2, CLEC10A, CLEC4C, CLSTN2, CNBD1, CNNM1, COPB2, COPS7B, CORIN, CPXM1, CPZ, CRTC3, CSN3, CTTNBP2NL, CXCL6, CYP19A1, CYP2C9, CYP4Z1, DCAF1, DCAF5, DCX, DEUP1, DGCR2, DLGAP3, DMWD, DNAH5, DOCK10, DPPA4, DSEL, ECM2, EFCAB13, ELMO1, EPHA7, ERBB4, FAM194C, FAM86B1, FARP2, FBXO22, FGF9, GRIK1, GRIN2A, GRM3, GSTM2, HDAC7, HERC2, HHLA2, HTN3, ICA1, IGF2BP3, IGFBP2, IL12B, IL36R, INPP5F, INPP5K, ITGA11, ITGA8, ITGB6, ITIH3, KCNJ5, KIF2B, KPNA6, LACRT, LAMA2, LENG9, LGR5, LRRC56, LRRC7, LRRTM3, MAPK10, MBD5, MCHR2, MDN1, ME1, MET, MMP19, MMRN2, MRAS, MTMR1, MTNR1A, MUC12, MUC16, MUC17, MYH2, NCAPG2, NDN, NEB, NEBL, NINL, NIPSNAP3B, NKG7, NLRP2, NLRP8, NPSR1, NRG2, NT5C, NUMBL, NUTM1, NXPE1, OCRL, OR10A3, OR4A15, OR4Q3, OR51F1, OR52B4, OR52D1, OR52N4, OR5B3, OR5F1, OR5T2, OR5T3, OXCT1, PALB2, PALM2AKAP2, PANK4, PCDH11X, PCDHB2, PCDHB4, PCDHGB2, PDE1B, PDE1C, PHEX, PIK3CA, PKHD1L1, PKN1, PLEKHG1, PLXDC2, POTED, POTEF, PPM1E, PPP1R3A, PRDM16, PRKG1, PROKR2, PRR12, PRX, PSG6, PTBP3, PXDNL, PYCR3, RASGRP2, RBM39, RBMXL2, REG1B, RFESD, RORB, SCN1A, SCN4A, SCN5A, SEC63, SERPINB13, SHCBP1, SLC11A2, SLC17A6, SLC38A12, SLC39A10, SLIT3, SLITRK4, SP140, SPRED2, SPTBN2, SRRM1, SRSF11, STAB2, STAG2, STEAP3, STRA6, SULT1C3, SVIL, SYNE1, SYT15, TAFA4, TENM2, TKFC, TNK2, TRIM39, TRIML1, TRPC6, TRPV2, TSPAN12, TTN, UBR5, UNC13D, UNC79, USH1C, USP29, USP9X, UTRN, VGLL3, WBP1L, WT1, XYLT1, ZBTB32, ZBTB45, ZFHX4, ZFPM2, ZNF106, ZNF292, ZNF532, ZNF541, ZNF625
